Paper: PMC9871698
Gene lists read by software from the paper's tables and supplementary files (Rummagene). Names were converted to human gene symbols, whatever the organism studied; row order is not kept.

Column: EHF2-10-628-s002.docx-1-Nearby_gene
Caption: 2015 and 2021 and were mainly based on the European population (Supporting Information, Table **S1**)  Table S1. Baseline characteristics of atrial fibrillation and other cardiovascular diseases. Table S2. Single nucleotide polymorphisms used as instrumental variables in the Mendelian randomization analyses  Click here for additional data file
Genes (67): ABHD17C AKAP6 AOPEP ARHGAP10 ASAH1 ATXN1 CAND2 CASZ1 CAV1 CDK6 CREB5 CYTH1 DGKB DPF3 EPHA3 ERBB2 ERBB4 FAM13B FBN2 FBRSL1 FBXO32 FRMD4B GMCL1 GYPC HAND2 HIP1R IGF1R IL6R KCND3 KCNH2 KCNJ5 KCNN2 KCNN3 KDM1B KIF3C LHX3 LRMDA MEX3C MYO18B MYOCD NACA NAV2 NEURL1 NKX2-5 OGA OPN1SW PGP PITX2 PPFIA4 PPP2R3A PTK2 REEP3 RPL3L SCMH1 SH3PXD2A SLC35F1 SMAD7 SPATS2L SSPN SYNE2 TBX5 THRB TUBA8 WIPF1 XPO7 XXYLT1 ZFHX3
